Paper: PMC6707278
Source: Rummagene, which extracts columns of genes from supplementary tables. Genes are given as human symbols even where the study used another organism, and not in the table's order.

Column: 41467_2019_11774_MOESM22_ESM.xlsx-Fig_5C-Source_Data_Figure_5C; 41467_2019_11774_MOESM22_ESM.xlsx-Fig_5D-Source_Data_Figure_5D
Caption: files or from the corresponding author upon reasonable request. The source data underlying Figs. **1a**  Source Data
Genes (3): EXOSC10, EXOSC2, EXOSC9
